Paper: PMC10828504
Source: Rummagene, which extracts columns of genes from supplementary tables. Genes are given as human symbols even where the study used another organism, and not in the table's order.

Column: 42003_2024_5820_MOESM4_ESM.xlsx-Fraction_I-Unnamed_0
Genes (130): PROS1, KRT2, JCHAIN, CFHR3, TGFBI, VIM, APOH, CFH, DCD, CPN1, THBS1, SELENOP, VTN, HSPA5, C8A, C8G, ORM2, PRSS3, C1S, CLU, TF, CP, C4BPB, CFHR2, CPB2, LGALS3BP, C4BPA, EFEMP1, HPX, C4B, C9, APOC2, IGFALS, CFP, PIGR, SERPINA1, GPX3, CFHR5, KRT10, FCN3, KRT6B, C6, F13B, LBP, SERPINF2, ITIH1, KLKB1, APOA4, C1QC, AFM, ADIPOQ, CFHR1, SERPINA3, F12, AMBP, CRTAC1, HRG, F13A1, CRP, PLG, FGB, APOB, APOC3, SERPIND1, PLTP, MST1, SERPINC1, ORM1, APOA1, F11, CD5L, KRT16, C7, ACTB, KRT1, KRT14, SERPINA4, APOF, HP, PON1, C3, C8B, TLN1, KRT5, APCS, KRT9, COLEC11, APOM, IGFBP2, CFI, B2M, FLNA, KNG1, FN1, AGT, FGL1, HBB, PGLYRP2, SERPINA6, FBLN1, VWF, APOC1, F9, MBL2, ITIH2, FGA, HPR, ALB, ACTG2, ECM1, LRG1, HRNR, SBSN, C1QB, APOL1, AZGP1, FGG, APOE, A2M, C5, ANGPTL6, A1BG, CPN2, MASP1, LPA, C1QA, AHSG, F2, MASP2, GSN

Column: 42003_2024_5820_MOESM4_ESM.xlsx-Fraction_I-Unnamed_12
Genes (129): SERPIND1, ECM1, HPX, CPN1, F2, CFP, CPN2, C1QC, GPX3, MASP1, KRT5, F12, SERPINF2, F9, KRT14, PROS1, LPA, CRTAC1, CFHR2, C3, C8A, KNG1, FBLN1, SERPINA3, APOF, VWF, B2M, FCN3, HBA1, FN1, A1BG, SERPINA6, AGT, LGALS3BP, HSPA5, COLEC11, KRT10, APOA1, FGA, ADIPOQ, APOC2, KLKB1, C6, THBS1, DCD, APOA4, CFHR1, ORM1, C4BPB, PLG, AFM, JCHAIN, VIM, CLU, CP, PON1, APOC3, PIGR, CFHR5, A2M, AMBP, LBP, TLN1, GSN, APOL1, IGFBP2, KRT6B, HP, KRT16, LRG1, HRNR, ACTB, APOE, KRT2, C1QA, F13A1, KRT1, C4BPA, CRP, CFI, VTN, F13B, APOB, C9, ITIH2, C8G, C4B, C1S, FGL1, ITIH1, APCS, ALB, C1QB, ORM2, SBSN, SERPINA1, CPB2, AZGP1, KRT9, APOC1, C7, ANGPTL6, SERPINA4, AHSG, C8B, C5, FLNA, TF, APOM, F11, SERPINC1, CD5L, HPR, MASP2, PLTP, FGG, CFH, APOH, HRG, TGFBI, PRSS3, EFEMP1, SELENOP, HBB, MBL2, FGB, PGLYRP2, IGFALS, CFHR3

Column: 42003_2024_5820_MOESM4_ESM.xlsx-Fraction_III-Unnamed_0
Genes (205): ADIPOQ, SAA1, LRG1, QSOX1, APOL1, NOTCH3, KRT16, PLTP, PF4V1, CFHR4, MAN2A1, GSN, KRT2, C4B, PCSK9, AHSG, CD5L, OLFM1, RNASE4, CLU, ECM1, CPN2, KRT9, C1QA, C8G, SERPING1, ITIH4, F9, C4A, CPB2, AZGP1, PGLYRP2, COLEC11, TAGLN2, CST3, PF4, EFEMP1, COLEC10, APOH, GC, HGFAC, SERPINF1, C8B, POSTN, CDH5, PRDX2, ITIH3, PLG, HPX, APOC3, CFHR5, COL6A3, CD163, ITIH2, HSPA5, C2, ACTB, PRG4, MAN1A1, ACTA1, APOC4, CFHR1, APOB, IGLL5, C1RL, SERPIND1, MSN, KNG1, C4BPA, AMY1A, KRT14, CFH, RAP1B, CAT, C9, MST1, LDHB, FGB, FETUB, TPM4, C4BPB, F13B, HBA1, CFHR2, CD14, TNXB, LGALS3BP, NRP1, A2M, RBP4, A1BG, HP, MASP1, F7, ORM1, CFD, PROZ, HBB, LCAT, CFHR3, KRT1, SERPINA10, CRP, IGLL1, LUM, CPN1, FGL1, SERPINF2, SERPINC1, C1R, IGFBP3, APCS, VWF, FLNA, PROS1, ANG, CAMP, C8A, PZP, FBLN1, CNTN1, KRT5, APOA2, COMP, C7, C1S, SERPINA1, CNDP1, TGFBI, B2M, PROC, ALB, HPR, THBS4, VTN, C5, PCOLCE, KRT10, APOE, SELENOP, ACTN1, F5, MASP2, F2, FCGBP, APOA4, FBN1, C1QB, SERPINA4, ITIH1, ANGPTL3, TF, IGFBP4, APOA1, PIGR, PPBP, AFM, AGT, APOC1, TLN1, FGG, HRG, VCL, FCN2, LPA, HSPG2, FERMT3, F10, KLKB1, LYZ, C1QC, PCYOX1, F13A1, F12, JCHAIN, C6, LCP1, CP, THBS1, PON1, C3, LBP, FCN3, SERPINA3, COL18A1, CFP, SERPINA5, ADAMTS13, ORM2, FGA, AMBP, GNPTG, CRTAC1, HABP2, MBL2, CLEC3B, APOM, IGFALS, CETP, FN1, APOD, TTR, GPX3, CFI, APOF

Column: 42003_2024_5820_MOESM4_ESM.xlsx-Fraction_III-Unnamed_12
Genes (200): APOD, APOA2, FGA, APOB, CETP, AFM, ACTN1, IGFALS, F9, C1S, CPB2, THBS4, MAN1A1, COLEC10, PF4V1, MBL2, SERPINA1, THBS1, RAP1B, CFHR3, COL18A1, CFHR5, PCSK9, KLKB1, FGL1, FCN3, TPM4, F10, RBP4, ORM1, F7, CFHR1, CST3, GPX3, LBP, LPA, LYZ, KRT2, LDHB, PCOLCE, C4B, ANG, A1BG, HPX, PZP, C1RL, SELENOP, CAT, KRT10, ADAMTS13, APOF, SERPIND1, ITIH4, C6, HSPA5, CFP, FETUB, PIGR, TAGLN2, PLG, PCYOX1, LGALS3BP, OLFM1, JCHAIN, ECM1, CP, C2, KRT5, PPBP, HBB, APOM, CFHR4, CD14, CFH, SERPINA3, PON1, HBA1, RNASE4, HGFAC, LRG1, COMP, C8A, MAN2A1, PLTP, CDH5, B2M, C1QA, SERPINC1, TGFBI, F12, FBN1, KRT9, FCN2, CFD, AHSG, AMBP, APOL1, ITIH2, HP, APOC3, ITIH1, HRG, CPN2, KRT1, C3, CFHR2, IGFBP3, FN1, SERPING1, TF, APOA4, CPN1, KRT14, C8B, APOC1, C8G, HPR, SERPINA4, APOE, KNG1, GNPTG, CD163, CRTAC1, C5, F13B, CRP, C4A, TNXB, C9, PROC, COLEC11, SERPINA5, IGLL5, VCL, C4BPB, PROZ, TLN1, FERMT3, CLU, FGG, NRP1, EFEMP1, C7, F13A1, VWF, NOTCH3, PROS1, APOH, FBLN1, SERPINF2, C1R, C4BPA, APOA1, F2, IGLL1, ALB, GSN, MASP2, HSPG2, ITIH3, AGT, AZGP1, SERPINA10, PRDX2, A2M, ADIPOQ, LCP1, CFI, ACTB, HABP2, APCS, PRG4, APOC4, ORM2, LUM, ANGPTL3, CNTN1, GC, LCAT, KRT16, QSOX1, FLNA, TTR, F5, C1QB, C1QC, MASP1, SERPINF1, IGFBP4, COL6A3, CLEC3B, POSTN, CNDP1, MSN, ACTA1, CD5L, FGB, PGLYRP2, PF4, VTN

Column: 42003_2024_5820_MOESM4_ESM.xlsx-Fraction_IV1-4-Unnamed_0
Genes (134): F10, FETUB, PON3, AMBP, TF, ACTB, PRG4, CPN1, SERPINA1, CFH, CPN2, ITIH4, VCAM1, SERPINA4, B2M, SERPINA10, SERPINA7, APOH, ALB, SERPINA6, AZGP1, LTF, PLTP, PON1, PROZ, A1BG, KRT2, SAA4, CLEC3B, ITIH2, HPR, CD14, GC, SERPINF2, TFRC, APOC3, TGFBI, EFEMP1, ORM2, APOD, HRG, ITIH3, CETP, BCHE, CHL1, LCAT, SERPING1, HP, VTN, SERPINA3, C4B, SELENOP, KRT1, C9, CDH5, SPP2, CRTAC1, C8A, IGF2, ITIH1, APOM, PROC, KNG1, MST1, SERPINC1, APOC1, APOA1, CPB2, ECM1, LUM, C1RL, CLU, ACTC1, A2M, LRG1, TTR, IL1RAP, ORM1, F12, RBP4, IGFALS, PLG, SAA2, C3, IGFBP3, GSN, PZP, CRISP3, APOA4, APOL1, AFM, C8G, FGB, GGH, MMP2, C2, GPLD1, CP, SERPIND1, GPX3, CNDP1, KRT10, AHSG, HGFAC, SERPINF1, CFI, DBH, HBB, JCHAIN, APOC2, AGT, APCS, C8B, APMAP, C4A, HBD, SHBG, BTD, KLKB1, APOA2, KRT16, APOF, KRT9, LBP, QSOX1, ATRN, PGLYRP2, F2, F5, SERPINA5, PRSS1, HPX, CFB, APOE

Column: 42003_2024_5820_MOESM4_ESM.xlsx-Fraction_IV1-4-Unnamed_12
Genes (133): APOC1, APMAP, CNDP1, EFEMP1, TF, HBA1, ACTB, A1BG, PLTP, LRG1, F2, ITIH2, KRT10, KLKB1, APOC2, PZP, SHBG, HPR, TGFBI, SERPINF1, FGB, SERPING1, APOH, F12, CLEC3B, AGT, APOA1, CDH5, APOA2, AMBP, PRG4, SERPINA10, IGFALS, VCAM1, GPX3, LCAT, APOD, RBP4, VTN, PLG, CD14, ORM1, CRTAC1, SERPINA4, SERPINA7, ATRN, C4A, KRT1, DBH, TTR, SERPINA5, SERPINF2, CLU, GGH, SPP2, CPN2, PRSS1, C8B, AFM, CFB, C1RL, ECM1, MMP2, BCHE, CPN1, CPB2, LUM, IGF2, TFRC, C2, KNG1, SERPINA1, BTD, CFH, APOA4, CRISP3, GPLD1, CETP, FETUB, KRT9, LBP, C4B, JCHAIN, CHL1, PGLYRP2, IGFBP3, GC, C8G, APOL1, CFI, PROC, HPX, IL1RAP, AHSG, APOE, CP, PON3, HGFAC, APOM, QSOX1, ITIH3, APOF, ITIH1, C8A, SERPIND1, SERPINC1, HP, SERPINA3, HRG, PON1, SAA4, C9, F10, C3, A2M, ACTC1, ORM2, HBD, B2M, LTF, SELENOP, ITIH4, ALB, KRT16, APCS, SERPINA6, APOC3, HBB, F5, AZGP1, KRT2, GSN, PROZ

Column: 42003_2024_5820_MOESM5_ESM.xlsx-Fraction_I-Unnamed_0
Genes (67): PLG, APOE, VWF, GSN, CPN2, APOC2, CFI, F13A1, ALB, EFEMP1, CPN1, B2M, ECM1, C4B, PON1, KNG1, ACTG2, CP, KRT5, C8A, VIM, HBB, APOB, FN1, MASP2, KRT9, TGFBI, HBA1, F2, SERPINA6, F12, APOA1, IGFALS, FGG, SERPIND1, FGB, SERPINF2, MBL2, AGT, HRG, C1S, KRT2, SERPINC1, FLNA, CFH, C9, F13B, KLKB1, COLEC11, C8B, CFP, SERPINA4, KRT1, CFHR5, F11, FCN3, C1QB, ACTB, F9, C1QC, KRT14, C3, KRT16, C7, SERPINA1, FGA, KRT10

Column: 42003_2024_5820_MOESM5_ESM.xlsx-Fraction_III-Unnamed_0
Genes (99): F10, SERPINF2, ACTB, ANG, APOE, GSN, MASP2, SERPINA1, FERMT3, PRG4, KNG1, F12, KLKB1, C2, PROZ, RBP4, KRT1, B2M, VCL, AGT, COMP, CFD, F5, APOB, TTR, C4B, FBN1, C1QC, CFH, VWF, MBL2, FGB, COLEC10, F9, C3, F7, SERPINA4, C8B, F2, SERPINF1, C8A, C1QB, APOA1, CAT, ACTA1, LYZ, KRT2, CST3, HRG, MSN, PROC, CETP, SERPIND1, FGA, C7, HBA2, HBA1, LCAT, EFEMP1, CPN1, PON1, PCSK9, CFHR5, HBB, ACTN1, HSPG2, CFP, LDHB, F13A1, IGFALS, COL6A3, GC, SERPING1, ECM1, COLEC11, KRT9, KRT5, COL18A1, FLNA, CP, ADAMTS13, FCN3, F13B, NOTCH3, PLG, FGG, TGFBI, CPN2, KRT10, SERPINC1, GNPTG, KRT16, CFI, C9, ALB, C1S, CNTN1, FN1, KRT14

Column: 42003_2024_5820_MOESM5_ESM.xlsx-Fraction_IV1-4-Unnamed_0
Genes (69): TTR, SERPING1, FGB, APOA1, KNG1, APOC2, F2, C8B, TGFBI, PON1, TF, B2M, PRG4, CPN2, SERPINC1, DBH, C2, CFI, ACTB, CPN1, F5, KRT16, BCHE, KRT10, SERPINA4, CP, CFB, PRSS1, F12, APOE, ACTC1, TFRC, IGFALS, HBA2, PROZ, SERPINA1, MMP2, ECM1, SERPINF2, GPLD1, KRT1, C4A, C9, KRT2, KRT9, PLG, SERPIND1, CFH, RBP4, KLKB1, BTD, C4B, C8A, SERPINF1, HRG, LCAT, GSN, HBB, AGT, IGF2, C3, HBA1, ALB, SERPINA6, CETP, F10, EFEMP1, GC, PROC

Column: 42003_2024_5820_MOESM6_ESM.xlsx-prioritized_proteins-Gene
Genes (43): CFH, PROC, HP, VWF, FGB, THBS1, F9, ANG, ADIPOQ, SERPINF2, RNASE4, CAMP, TF, SERPING1, A2M, F11, BCHE, F7, CP, FGG, FN1, CAT, SERPINC1, F10, AMBP, C2, HPX, PROS1, PRG4, GSN, AGT, F5, SERPINA1, ALB, MBL2, F13B, FGA, PLG, ADAMTS13, F13A1, F2, PON1, PLTP
